Paper: PMC10136258
Gene lists read by software from the paper's tables and supplementary files (Rummagene). Names were converted to human gene symbols, whatever the organism studied; row order is not kept.

Column: biology-12-00630.nxml--Gene
Caption: analysis 2−ΔΔCT. The primer pairs that were used for RT-qPCR measurements are mentioned in **Table 1**  Quantitative RT-PCR primers sequencesGAPDHiNOSeNOSnNOSNOX2NOX4
Genes (5): NOS1, GAPDH, NOS3, NOX4, CYBB
